Gene lists read by software from the paper's tables and supplementary files (Rummagene). Names were converted to human gene symbols, whatever the organism studied; row order is not kept.

Genes (7): BRI3, EIF2AK4, FEM1C, OXR1, SUZ12, TJAP1, TMED5
Column: Table1.docx-2-Marker; Table1.docx-4-Gene

Paper: PMC13557987
